Paper: PMC8896457 (part 1 of 2)
Source: Rummagene, which extracts columns of genes from supplementary tables. Genes are given as human symbols even where the study used another organism, and not in the table's order.

Column: supp_gr.275826.121_Supplemental_Tables.xlsx-S7-Unnamed_4
Caption: Supplemental Material
Genes (23): PKHD1L1, ABCC1, CACNG5, SLC43A2, ALDH16A1, GCDH, FOXL2, SV2C, FADS6, C17orf75, LPL, SLC16A6, MMEL1, NUDT1, PANK1, RAMP1, PECAM1, NFE2L1, APOH, F10, FKBP10, SLC13A5, SLC16A5

Column: supp_gr.275826.121_Supplemental_Tables.xlsx-S8-Unnamed_36
Caption: Supplemental Material
Genes (669): RIDA, EPS8L3, ATP5F1C, RAPH1, TPK1, MEP1B, TFAP2C, RPS27L, MST1, BTN1A1, GUCA2A, IL33R, ANGPTL5, ADGRL3, PLEKHG6, NWD1, PPP1R12B, GUCY2C, LYN, HMGCR, ENPP7, RAB25, APOB, GFUS, SGK2, ADAP1, PDHA1, ALPI, CYP2R1, GIMAP5, WNT5A, SLC26A2, DYNC1I1, ANXA2, DHRS13, RLN3, NCAN, FBP1, PDZK1, TPBG, MICOS10, DKK1, MISP3, WNT9B, UQCR11, SLC37A4, FOXG1, NNT, ABCA4, MYO5C, VDAC2, TMT1A, SLC22A13, EPB41L4B, CORO2A, ATP5PO, GJA5, LIMK2, MAT2A, CLDN15, NTF3, BAMBI, NFKBIZ, ADORA1, ANKS4B, MGST3, CA7, EXOC3L2, C1orf210, ATP5MF, EZR, LIMA1, RIN2, TREH, TMIGD1, PAQR9, ENO3, ADAM9, PLGRKT, KCNH4, MNX1, GSTM3, SLC7A9, KLHL30, LRP2, PRICKLE1, IL20RA, HSPA12A, NCF2, DMBT1, TRAF3IP2, RDH8, ITGA6, ALX4, XPNPEP2, USP47, ACSS1, ACAD11, CCL16, CALML4, PLEKHS1, SLC6A8, CLDN8, PLB1, MMP9, DPEP1, HBEGF, ST8SIA6, IL20RB, ANPEP, SLC1A1, KRTCAP3, EBP, ITPK1, SQLE, CACNA1G, UBL3, DAB2, ERBB3, SSTR2, PTPN3, LTB4R, ADGRF1, LAMA5, STX2, TACSTD2, RNF14, DHCR24, BSPRY, NUPR1, PTK2B, C1orf116, NFAT5, L2HGDH, TSG101, PLCD1, BPHL, TRPM6, ARRDC3, TMEM252, MAL, SLC6A18, PPBP, MDH1, TTPA, FMNL3, HTR4, ITGA2, FRAS1, CYP51A1, IL1R1, SAMD9, DLX5, TWIST1, SLC15A5, SAT1, HLF, SLC43A2, CDHR5, DCHS2, PRUNE2, ADAM10, CHCHD2, SLC16A9, AGMAT, ESPNL, IL17REL, ANOS1, MMP13, DGKD, PCYT2, PACS2, SLC25A3, TBXA2R, CASTOR1, COX7B, CCR3, ACMSD, TMEM238, IGFBP1, TFPI2, DAB1, KALRN, GBGT1, B3GALT2, ATP5PD, COL28A1, B4GALT1, MS4A4A, RBMS1, PLS1, IDH2, PNPLA8, AGXT, SPMIP7, LEAP2, PKP3, STEAP4, IFI44L, DAO, PRF1, GRHL1, NINJ1, LXN, SH3BP5, IPMK, PRSS27, CTNND1, A1CF, DUSP3, UMOD, NECTIN1, MTHFS, NDUFB1, TMEM229B, ATP5PB, PIP5K1B, CHP1, PYROXD2, TRIM25, ESRRG, ATP7B, CIB1, AP1M2, CDH26, HACD2, APOO, AVL9, EFHD1, PTGS1, SLC35F2, TTC31, PGBD4, ST6GALNAC2, SPIDR, RXFP3, SFT2D2, HACL1, UBB, FBXW7, ADTRP, SRD5A2, DTNA, CA4, TMEM26, ATP5MG, TMEM86B, SLC19A2, DHRS4, CD200, RAB39A, BMP4, IL17RC, CISD3, MAGI3, PTPRB, FAM110C, ANXA4, EPS8L1, CAST, CAPN11, DAP, ABCA12, DOK1, XDH, SAMD9L, MARVELD2, CDH17, RGS2, KLF5, GLG1, SORD, NDUFA13, NOSTRIN, IGSF5, HTR3A, SCP2, SLC1A3, RFESD, MIA, FTCD, IDO2, SLC34A2, SH3KBP1, ZBED4, MUC13, TRPM4, NADSYN1, IFIT2, CLDN1, PTPRJ, NDUFB10, GRINA, NEU3, TNFAIP6, FIGNL2, PLA2G3, MRC1, FHIP1A, COX5B, SMAD6, UPB1, DSP, COX7A2L, C4BPA, SACK1G, FMO5, KLF2, DBI, SACK1F, KLF15, EEIG1, TRIM27, NDUFB6, TMEM254, DEGS2, GSTK1, EIF4EBP2, SMOC2, GDPD3, VWA7, CELA2A, SRI, TMEM184A, TRIM35, PDE3A, MPZL2, NDUFB3, GLYATL3, KCNMB3, GNG12, ARRDC1, SLC28A1, VSTM5, CRYBG1, ABCB1, ADAMTSL5, ATP8B2, CYP24A1, GALNT8, CLEC17A, PRRG4, FA2H, EDN2, FUT4, CDHR2, ITGAM, GK, SH3BGRL3, KCNB1, SLC16A6, RFLNA, CASP6, IYD, B2M, DAAM1, ADGRG7, GLIS3, SEC16B, ACSL1, SUCLG2, FABP6, DNMT3B, MELTF, C12orf56, MVB12B, INHBB, GALR1, STARD13, CCL20, CUBN, SLC5A7, NDUFA3, SLC19A3, ATP5MC3, ABCG5, DNASE1L3, STYK1, SLC26A6, TOB1, MUC15, ALKAL2, SCAMP2, RAC1, EREG, VGLL4, GALM, HEBP2, CCL25, VIL1, HS3ST3A1, MYO5B, RGS1, EDARADD, SELL, GOT1, LDAH, CDX1, ATP5F1B, RASD2, MPC2, TMEM79, MAL2, CAPN8, PNPLA2, ACKR4, P4HB, C1QTNF2, PROKR1, NIPAL3, AK3, FLVCR1, CHL1, SLC22A5, RNF186, TRIM16, IQGAP1, PPARA, FERMT1, GCSH, FAHD1, ADCY6, ABHD12, CD38, SLC3A1, GSTO1, SLC29A1, MYO15A, OLFM4, C22orf15, ACE, RBPMS, MDH2, ST3GAL5, MAP3K20, RBM47, SLC10A2, EFCC1, PCYT1B, UGT8, PKP1, PAOX, SLC2A5, EPHA2, CNNM2, CAPN9, GIMAP8, NUPR2, SUCLG1, PRKCD, BTN3A3, ADM, CTSL, BARX2, CLDN3, SLC19A1, ABCC2, PRDX6, GSTA2, NAIF1, B3GNT7, RAB3GAP2, BNIPL, SPINT1, GDPD5, MARVELD3, IRF6, GFRA1, SIGIRR, F3, COX6B1, NPC1L1, CEACAM5, AKAP7, GSN, MMP28, USP2, CLMN, GLUL, EVPL, VAMP8, RBKS, MYRFL, DPT, PRDM1, MAMDC2, MACC1, SUSD2, NGFR, CERS2, GPA33, COX5A, STAP1, MEIS2, IRF3, LZTS3, PRKG2, GRHPR, ZNF185, ITGB6, PRSS36, GNAQ, GIMAP2, C1QL2, SLC9B2, ARHGEF5, GALNT3, LRRC66, POF1B, OPLAH, CISH, SLC5A11, RABGAP1L, ACO2, COXFA4L3, ADAM28, TRIM21, SVEP1, PLEKHG7, NARS2, GPBAR1, PCDH1, KCNK5, PBLD, GLIPR2, DPP4, OSBPL6, CYP2J2, FOLH1, VAV3, NTPCR, PLAAT4, ANXA3, ZBED1, NUDT4B, ENPEP, BTN2A2, BCO2, UTRN, LCP1, LMO7, IL17F, CKB, SLC6A20, CERK, SLC35D2, AFDN, GNPDA1, S100A6, FAM167A, HMCN1, PLA2G12B, CCN1, RAB38, UGT2A3, BNIP3, NUGGC, TM7SF2, SDSL, LPCAT4, ID2, PLBD1, SERPINB1, CLEC4M, DTX3L, CAP1, KLB, LAMC2, URGCP, GPC5, ETV7, ECM2, AP1S1, ABHD17A, AKR1D1, FNDC1, MSRA, EVX1, DCXR, PLPP1, ST6GALNAC1, SLC16A7, C2CD2, OIT3, WNT7B, KCNS1, TMEM125, TAFA2, EPHX2, SH3D19, KCNK1, TM4SF1, PLAU, ATP13A3, GRID1, CROT, KCNQ1, PKD1L2, CDC42, DHRS11, PDP1, TM6SF2, TMEM268, FRMD5, CXCL8, NLRC3, ILDR1, SNX15, AQP9, NR5A2, APCDD1, RAPGEF3, LGALS3, PPL, CRACDL, SLC25A6, SLC2A2, MYH9, BTN3A1, NCOA7, MAP3K15, LAMB3, MYO7A, APOD, FBLN7, MCOLN3, TMPRSS15, GPX1, PCOLCE2, GGTA1, RAB19, PON2, SLC27A2, DLK2, CLIC4, MUC3A, SH3TC2, NR2F6, PIR, SMAD9, RHOG, SPTLC3, MFAP4, CPA6, CTSB, TJP3, SDR39U1, ACSF3, GNPAT, UGT2A1, PFKL, PRKAG2, NIPSNAP3A, DENND2D, SNX8, CLDN34, GRAMD1C, CCNG2, MIMS2, ARHGEF19, HHLA2, PEX11G, SLC9A2, SLC37A1, SACK1B, RAP1GAP2, ERBB2, CISD1, CDC50A

Column: supp_gr.275826.121_Supplemental_Tables.xlsx-S10-Unnamed_1
Caption: Supplemental Material
Genes (18): DLX5, SVOPL, CMKLR2, SGK2, GLIS3, PARD6G, PPP1R9A, ADTRP, DIO3, DLK1, RAC1, DDC, TFPI2, HNF1A, KCNQ1, ZC3H12C, PON2, WT1

Column: supp_gr.275826.121_Supplemental_Tables.xlsx-S11-Supplemental_Table_S11_Common_elements_shared_by_Poeciliopsis_retropinna_and_Darkedged_splitfin_in_ovary
Caption: Supplemental Material
Genes (677): PLA2G4A, C1QC, SMCHD1, ZAR1, SLC35F3, DSCAML1, CPA2, CXCL12, STON1, LPXN, TDRD1, ANGPTL1, EVL, MAD2L1BP, SYNPO2, SPSB4, FYB1, IGFLR1, MFSD6L, CYTH4, CMTM8, EME1, CPXM1, SHH, UTP23, FANCC, AR, ITGA9, FANCB, TSPAN8, EPHB1, IFNAR2, SETMAR, CDR2, BCAR3, NANOG, DISP2, SHOC1, DCN, ZP3, PTGS2, INHA, CAPRIN2, FABP7, BTN1A1, NR1I2, GPR183, HMGXB4, ESPNL, ITGB3, NOG, DIPK1C, GNPAT, ANXA5, FN1, TRPC4, FRMD6, HYAL2, ZP2, GNAQ, ADAMTS1, MARCO, CALD1, H2AX, SPSB1, KRT18, ALG13, OSGIN2, SIX5, FAM180A, PIEZO2, PPP1R16A, CD22, COL17A1, SMN1, NLGN1, PGBD2, MYH11, PLAC8L1, PIK3AP1, CHRNA10, PIWIL2, LIFR, TFPI, FBXO32, KLHL7, LSM14B, GIMAP7, PRLR, S100A1, SLC29A2, POLR3G, GABRG3, DCLRE1A, CRACR2B, ESPL1, HROB, TRIM39, TMEM144, MICALL2, CTSZ, C4A, CINP, PAPPA2, LMX1A, PABPN1, PITPNC1, KCNH5, SLC39A4, B3GNT3, ANTXR1, HTR1F, GREM1, NR0B2, TNFRSF6B, IFIT5, CIROP, OTOGL, FABP1, ORC4, SMTNL1, LYRM1, FIGLA, PIWIL1, PEX11A, CLEC4G, POMC, SLC24A2, HIRIP3, RGS5, SIGLEC1, ZFP36, INF2, PCED1A, PKP2, B4GALNT1, CCL3, SPECC1L, SETDB2, TACR3, TGM2, VLDLR, GDF5, F13A1, RIPOR3, CSRP1, MOS, TNFRSF1B, GLIS2, CLEC4E, ZAN, PRSS23, NRROS, BPGM, IGFBP3, OIT3, EDN1, CFD, EHD1, PTK2, SLC41A2, SIRAL1, CCDC106, SLC4A1, NUFIP1, FETUB, CCBE1, BTBD18, SOD3, KCNC4, SNX22, PLD4, MASP1, FHL3, PRLHR, KBTBD8, MCOLN2, ELOA, C1QB, GJB6, CHFR, UNCX, GDF9, KCNH1, LPAR6, HERC6, GAPDH, EMX1, TCF19, PPRC1, GPR37, SKA3, FOXL2, FUT7, ECM1, VWA1, HERC4, EDNRB, DLK1, RNF152, NR5A2, MRC1, ADAMTS8, BMPR1B, SETD1B, CMKLR2, PIF1, SLC3A2, CRISPLD2, SH3BP4, ENDOD1, SCUBE3, GPR132, CHST11, TNFRSF11B, MME, SPECC1, NID1, SGMS2, CPZ, MRTFB, DUSP1, FASLG, SWSAP1, GALNT18, HGF, LMO7, EFEMP1, TIMP2, CXCR4, ALKBH2, STBD1, C7, TNFSF10, HASPIN, PARD6G, TIPARP, SLC6A14, HHLA1, ERICH6, PMEPA1, WFIKKN1, EDA, CD9, VSIG10L, HTR4, VPS37B, PSAP, CCNJ, TIPE3, TOB2, RAB3D, VAT1, TPTE2, CNN1, DEPDC7, KIF16B, UMOD, CCN2, NANOS3, SORCS3, EHD4, CAPN5, GPC6, GGT5, PDE4D, CTNNA1, PODN, ZNF638, VWDE, HCAR2, IFI30, PECAM1, CLSPN, EFNA2, BMP15, COL6A6, ZCCHC3, S100PBP, CLEC10A, WT1, RFLNB, ISLR2, MFSD8, TRHR, CCNA2, VRTN, HS3ST2, SERPINE1, PGF, PPFIBP1, KANK3, GTSE1, GP2, ARHGAP11A, DES, MYCT1, NCAN, KPNA2, POU5F1, BPI, ALOX15B, TMPRSS9, RGS14, GASK1B, PRXL2A, UBN1, KCNG1, EMP3, TRIM16, LAMP2, NPFFR2, IL17RA, CCNB1, CISH, MX1, PTGER4, NOD2, ADPRHL1, CYTH1, MUTYH, AQP11, ELOVL6, GABRR3, GTSF1, CENPT, BIN2, KCNJ2, CCL24, GMNN, KCNK3, HRH3, CLIC2, GAS1, CHRNA3, CCKAR, BMPR2, RBBP8NL, DAGLB, ADAD2, KIF20A, HID1, SLC12A9, ADAM8, DTL, GFI1, SAMD9L, IGFBP1, TRIM25, MAP1LC3C, STAR, RSAD2, CD300LB, ARID3B, ADAMTS2, RECK, FRMD1, VWA5A, PKP3, EXO1, MCM5, MYRF, DAPP1, TONSL, PUS3, ANO10, ZMYM1, PLEKHG3, MAP3K21, PLPP3, C1QTNF5, RADIL, HSD17B1, F3, OGFR, FGD6, PGLYRP2, MPEG1, HERC5, HSD17B12, CDC6, CRACR2A, FOXR1, GINS3, AQP3, BAZ2B, SLC6A12, CACUL1, CYYR1, ENTPD2, EFNA4, RACGAP1, CDH1, RAD21L1, WEE2, SLC4A11, SELENOH, COLEC12, ABCC3, DRAM1, C1S, PPP1R9A, TSHR, FHIP1A, EHD2, P2RX4, RASEF, IQCH, CYB561, CCR3, CEMIP2, CEACAM5, SENP8, CHADL, PGPEP1, RIPK4, DCLK1, GRIK5, LITAF, TMEM235, RSPO3, OPN5, SBK1, CD209, GYG1, CTSS, ANO7, CCL11, PARP12, PKN2, USP43, COL6A2, SLC26A6, LMOD1, ASZ1, MEFV, EPHA3, TAGLN, CNKSR3, TCF23, CASP1, GPR83, RRM2, SIGLEC5, F2R, G2E3, CPNE8, SULT2B1, THBS2, EDNRA, EXOC3L2, CIDEC, ENTPD1, PNPLA2, KLHDC1, PPP1R42, CCDC13, PIGR, CD163, RNF223, MMP20, KCNJ12, MRC2, FRZB, MS4A8, CBLN2, ZFPM1, PGR, CDCA7, CYP26A1, GTF3A, GJA10, ERCC6L, CCSER2, ZP4, CMTR2, VAMP3, FOXI1, PLPP2, CD276, EXD2, HABP4, P2RX2, GZMA, FGF18, HMCN1, CIDEA, AFAP1L2, FHDC1, ESR1, BNC2, GPR34, LYZ, PAX4, STARD10, OLFM4, ARHGAP4, CRACDL, SIGLEC15, BARD1, SHE, C2CD4C, KATNBL1, TMEM106B, NECTIN2, METTL24, MUSTN1, TFEC, CDT1, APOH, TOPAZ1, ST6GALNAC5, HPDL, ACTA2, KCNMB2, GAREM1, ING2, EDN3, GIMAP8, VTCN1, SUN1, ZGLP1, ELAPOR1, CD248, FOXO3, RNF212, NAAA, FBXL13, TRIM9, IL1RAP, TRIM35, TBPL2, TPO, SSBP2, SLC30A8, IL6ST, CPEB1, SPI1, IGF1, MYOCD, OIP5, NOBOX, TPR, HMBOX1, MYO15A, SFRP1, FGD4, RHPN2, TMEM88, C6, SERTM1, MMP19, RPA2, DOLPP1, RSPO1, KCTD14, PLAT, ARHGEF3, SH2D7, TGFA, CD81, KCNA10, IRF8, SNAPC1, P2RY14, PTGER2, KCNK6, GUSB, CELA3B, ZNF236, LMO1, LARP6, CCL13, SLC6A13, HORMAD1, CCNP, LTB4R, BSCL2, GJC1, NEK6, SGO1, UNC13B, VCAM1, ZNF366, CCN1, IFI6, JCAD, ATG16L1, TC2N, SEMA4B, ADRA2A, DDIT4L, MYC, DAB2, SLC12A8, MED1, MEIOB, LIPG, TMEM98, GJA5, IRAG2, MXRA8, ZNRD2, TBC1D24, PLIN2, GGT7, CAVIN1, HOMER3, TLR1, SRD5A1, CRIPTO, RDH12, SLC66A3, SEMA6D, GLI2, FIGNL1, ADAMTS6, ELL2, CCNB3, CGAS, DHX58, NFATC2, OSMR, MYADM, TDRD5, E2F3, GFRA4, CDC42EP4, SPATA22, CCDC152, CENPO, SAMHD1, TDRD6, GPR39, DDX10, C2, AQP1, BOLL, FCRLB, SATB2, FGL2, MMP12, SPO11, SENP7, PATL2, CYP17A1, HHEX, KATNA1, TNFRSF1A, ARSB, ADAMTS3, NR0B1, SLC38A8, AJAP1, SCML4, SYCE2, LHX8, CDH2, ARX, ENDOU, TBX3, PPHLN1, IL1R1, DMBT1, CRP, MAP4K2, OCLN, TRIM21, HAVCR1, SELL, DMRT1, MPZL2, CMPK2, ZP1, SH3BGRL2, ITGA11, LMNA

Column: supp_gr.275826.121_Supplemental_Tables.xlsx-S11-Unnamed_1
Caption: Supplemental Material
Genes (55): STX19, CD44, UBB, COL6A1, CELA2A, IRF3, SLC22A5, OLFML1, SLC51A, ZC3H12A, TMEM238, MPP7, METTL2A, MAG, GALNT8, CEL, ABHD15, SACS, CTRC, SAMD9, PCOLCE2, GEMIN6, ZBED5, FOXH1, NIPAL4, KRTCAP3, C1QTNF7, ST8SIA6, ZC3H12C, ARHGEF19, IL12RB2, CYP27B1, IMPG1, IL17RE, MMP13, FOSL1, HSPA13, IL18R1, CRB1, ZDHHC23, NCAM1, NQO1, USP18, RTP3, SYT1, PRSS2, RAB33B, PRG4, P2RY4, TDP2, CD200, RBCK1, ZBED1, SPACA4, CXCR3

Column: supp_gr.275826.121_Supplemental_Tables.xlsx-S11-Unnamed_2
Caption: Supplemental Material
Genes (1321): LDAH, XRCC2, DENND6B, EPSTI1, BCAN, PURA, TRMT61A, KDF1, TCP11L1, USHBP1, NFKBIL1, CHMP4C, SLC13A3, MARVELD3, GRB14, TCTN3, TRIM63, CTC1, EIF2B2, CEP162, MSI2, OPA3, GTF2H1, ZNF805, PRR15, RNF114, GNB2, LIN9, CDIPT, RAMP1, DTNBP1, TKTL2, BNIP3, SLC4A5, PEX7, AIG1, ZBTB22, JAKMIP3, RBM34, PIP4K2A, NOL7, NRM, DRC4, SLC37A1, TMEM263, PLPPR3, QRICH2, OSGEPL1, RNASE1, NFKBIZ, TTF1, ZNF276, MRPL10, SGSM1, CPOX, PNKD, NLE1, ASPG, PRKN, PANX1, LGR5, ZNF347, MYCBP, DUSP14, TXNDC17, ENAM, MAK16, NR2C2, SCAMP1, MVB12B, TRMT1L, COL6A5, RUNDC3B, TEX11, APOC1, BBS7, ZCCHC10, PIGA, PFDN6, PHF11, ZNF585B, EPB41L4B, SPATA2L, SORD, YIF1B, NAE1, DHCR24, GLA, MSH4, LSM7, ARMC3, LHCGR, PARL, ZFPL1, TMEM178B, NKAIN1, ECSIT, ABCD4, TAX1BP3, MRPL38, PEBP1, SLC4A3, FOS, PARP11, KIAA0825, SNAPIN, POLR3D, GLI1, BSPRY, CC2D2A, RNASEH1, ZBTB41, TBC1D7, DGKA, UFM1, CASP2, TMEM126A, ATP5MF, TM4SF1, NABP1, APBB1IP, LURAP1L, CFAP77, PEX16, ABHD18, SMG8, GRID2IP, MRPL34, CBLL1, HEMK2, WDR90, PCID2, SLC25A15, ARL6IP4, FGFR1OP2, THAP3, MRPL36, WDR70, C1GALT1C1, BLOC1S2, GRAMD1B, PTGFR, DACT1, DENND1C, ANKRD13C, ACOT4, CAAP1, CFAP69, NOXO1, KLHL32, GLIPR1L1, PANK2, EFNB3, SLC26A11, TIMM50, LSM8, SNX16, TUBA1B, DNAJB2, TMEM163, AFMID, COPS7A, SGF29, ACACA, ZFP91, CCDC167, EFNB2, EP300, BACC1, DCLK3, LZIC, CYTL1, SLC16A10, WDR83OS, MSRB3, CRADD, PLOD3, CFLAR, FASTKD4, FKTN, PGM2L1, GUCY1A1, MLF2, DNAH2, AKR7A2, INAVA, ARL4D, RPP25L, RARB, WNT16, SFI1, CERCAM, TRIM28, ZDHHC24, LGI3, VGLL3, IRAK4, CMTM7, PFN1, TMEM185A, AADAC, FKBP11, CXCR1, DECR1, VAV1, UXT, IFI44L, DUSP3, ICA1L, UBE2C, SYT9, NDUFA2, HAPLN1, MAPK15, PSMG2, LSM3, ILKAP, AKAP11, ARK2C, GLT1D1, PNP, TAF12, NANOS1, CALN1, CD101, SELENOS, ADAMTS17, MSRA, SLC8A2, MAOA, SLC10A7, TTC21B, C1QL2, MLST8, MGAT4B, SETBP1, VPS33B, CDYL, CNTRL, ZSCAN5A, ASRGL1, PRSS21, GPAA1, TMED4, SLC35D2, KCNF1, C8G, HDC, HSPB8, THOC5, PCMTD2, PANX3, RPLP2, SFT2D1, MSTO1, SLC1A6, SOX18, FOXF1, TMEM97, MUC2, FKBP8, APLF, CCDC62, ZBTB18, LNX1, NDUFC2, ACAA1, PCYOX1L, NXPE3, ARRB2, RFT1, TRMT13, GALE, FAM168B, VBP1, NEK5, DLG1, STX17, PLGRKT, NOTCH3, SLC35A3, BBS1, KIAA0753, NCS1, HIF1AN, ZNF260, RPIA, IQSEC2, DMAC2, BMP2, NUTF2, PABIR1, ANOS1, CLIP3, INPP5K, TMEM160, ZDHHC4, ZC3H12D, ITGAM, BRF1, TRERF1, IFT88, TCF12, LMF1, KTI12, GPR65, HAGH, CDK10, MED30, NDC80, PIN1, APOOL, TPMT, ADAMTS14, MBNL3, PIGBOS1, NLRP3, SLC71A2, CDKN1C, PGBD4, TRIM59, KCTD2, VRK1, CCNYL1, SYNC, RARS2, UQCRC1, JADE2, HMGN3, HEY2, MKS1, TMEM198, GPR12, UBE2J2, ZDHHC7, LAMTOR5, MATCAP1, YRDC, DUS1L, SDCCAG8, OAZ2, SNTG2, BUB1B, EIF2AK2, PLEKHB2, ZNF346, LRWD1, SLC28A1, KCNH4, SC5D, DCUN1D3, GABRG2, CPED1, SMIM7, KHK, STAP2, ZDHHC18, IFT70A, JPH3, ARL3, AGPAT1, CCSER1, CERS6, SOX10, FAM20C, CASD1, DYNLT1, IDI1, FAM162B, HAVCR2, TIMM29, IGSF11, CLP1, HERPUD1, RNF44, RPS25, STAT4, DBI, ABCA4, FBXL4, ZNF326, EPS8L2, SLC6A18, KLHDC8A, MFAP3L, PELO, CIRBP, MAX, SVIP, SACK1D, FRMPD3, MED21, IL34, ZNF830, CREB5, PDE12, F2RL2, RAB24, PEX14, LRRC73, RAB25, AACS, TIRAP, RNF5, BATF, AKAP10, TOR1B, TELO2, PIGN, NTMT1, KLHDC2, DYNC1H1, MID1, TMED3, PKIG, MEAK7, CRYZ, TMC7, MEA1, MAIP1, IFFO2, QPCT, PPP1R35, MAP2K5, CISD2, PRKCQ, PGAM5, LEKR1, HLX, POLR3H, SMIM22, KBTBD11, PCNT, UBTD2, HDHD2, AK4, TBCE, BCL3, CDC26, JARID2, STEAP4, GK, IL5RA, PATJ, CDC25A, RPL22L1, DESI1, DPH2, TRIM29, ABCC9, AAAS, KLF7, FBXW4, GALT, UNC80, MMD, DFFA, GTF2E1, STARD3NL, ASPHD2, CHN2, NTAN1, DDX31, MRPL16, CARD19, ARHGAP25, TSEN54, SVOPL, CRTAP, POMGNT1, CPB1, GNG10, SNRPD3, ULK1, MRPL19, HACD3, MRPS12, CDC50A, GOLM1, SLC45A3, PLEKHN1, CASP6, PRSS2, MATK, PLPP6, TNFRSF10B, CARHSP1, MUC19, RNF141, TGM5, SNRPD1, XRCC3, MAP1A, NIPSNAP3A, XKR7, SH3GL3, SARS2, CRABP1, NCF4, MEIS3, BCL2L15, TRPM5, QTMAN, SLC39A12, KCNK1, SLX9, GMEB1, MEGF9, HAUS1, MAN1C1, RIN1, NADSYN1, MVK, SEPHS1, SAP30BP, NMUR2, TTK, AGAP1, SAXO6, MMGT1, MKRN2, AGMAT, ATXN3, FAM149B1, MRPS25, GEMIN7, PEPE, DHRS4, DEGS2, MPZL1, LPAR3, TMEM222, IQCB1, GIP, RAMAC, RNF220, SAP18, CRLF1, ZNF226, EIF4E, NKIRAS2, MRI1, RFC2, MRPS28, ATP6V1G1, JDP2, CCDC97, SMG7, SPTLC3, FANCI, GJA1, CXCL8, SLC24A1, ACKR4, SLC6A7, UBE2I, TCP11L2, SOX9, CEACAM20, SDHAF2, SLC10A2, TTLL12, SHISA6, PPA2, TMEM135, TCTN2, NCAPH2, ZNF184, PRSS22, MED4, MYNN, MINDY3, DPM3, TPBG, WIPF2, PID1, ACVRL1, COL9A2, APIP, CXXC5, TOMM70, FBXL18, DHX40, ARF4, RHBDD1, GNPNAT1, PYCR1, CH25H, ALDH5A1, ADARB1, LRFN4, TNS4, TRAIP, ELN, FGF1, TENT2, DHRS7, SPR, GRID2, APCDD1, ICAM1, PCDHGA2, GALNT3, HRAS, PUS7L, PSMF1, CDC40, PREB, ADPGK, RPGR, HNMT, FAM110A, KDELR3, MPST, HSPBP1, PPOX, PDZD11, STX3, KCNH2, MTFMT, CLTRN, GNAS, CD40LG, NIFK, AUH, ZBTB24, TSPAN1, SNRPA, ASL, SLC18B1, EVC, GNB1L, UPRT, SRPX, PDGFD, MRPL46, MYO19, PIDD1, ALK, NUDT13, GRIN1, SIAH1, SYNGAP1, CDIP1, PFKFB2, CAMK1, TSNAX, MOCS2, WDR91, KLHL3, XIAP, MRPS34, RBM7, ABRACL, POM121, SELENOK, PTPRN, PALM2AKAP2, CHTF18, DTX4, CLDN19, DUS2, PPP3CC, RNASET2, DRG2, TTC19, IL1R2, TM2D1, INHBA, IFT38, MRPL39, IGSF1, MPLKIP, IMP3, NADK2, RTN4IP1, HDHD5, RNF4, MED22, SLC30A6, AOPEP, UBL7, TMEM214, SCLT1, FAM8A1, DPY30, MPV17L2, ERGIC1, RBM17, DNAJB5, LHX9, HARBI1, FSD1, RPAP2, ATP13A2, FAAH, DPY19L4, SYVN1, KTN1, DCUN1D1, RALGPS1, OTUD1, LRRC70, GCNT4, TUBA1A, DTX3, MAFK, NUP35, ARHGEF39, GNG12, ZNF668, REL, ASH2L, NME7, WDR74, PRKAB2, ANKMY2, NETO2, LRFN1, DNAJC5, HCK, GTF2IRD2, ALG5, CEP78, DESI2, CLN3, ITGAX, COMMD7, RBL1, CYB561D1, GASK1B, ZNF362, MAGEB4, TIPRL, CACNA1E, TIMMDC1, FADS6, SFT2D2, DCXR, ANKRD22, EPS8, CASP5, PAXX, NSUN3, SPOCK2, CD48, IST1, BET1, IGLON5, ARL13B, SMIM19, MTHFD1L, RBM41, B3GLCT, IER2, IER5L, GLRA3, FKBP1A, SLC66A2, TMEM167A, EIF1AD, VPS33A, POLR1E, NLRP4, GGH, NAPG, RBL2, KRR1, BAG2, MCRIP1, MEI1, RAB34, TMEM164, FAM168A, TPM4, HECTD2, BLOC1S6, SLC22A13, SLC35B1, LDB2, GRM6, TRIAP1, PGAP3, PKN1, TMCO4, TMEM273, OPRM1, PPP1R11, HPCAL1, MTAP, LRFN5, HSD11B1L, SOWAHC, PTGIS, B3GALT2, MRPL17, CD55, SF3B6, CISD1, PIK3IP1, PPP1R12B, BCR, MPZL3, MAL2, RGMB, ABCB1, DTYMK, MED27, SMIM30, DNM1, AIFM3, PIH1D1, GMPPB, CMTR1, YDJC, DRC1, ZCCHC9, IGSF9, PGAP2, RPS5, COX17, GTF2A2, NDUFA12, GGA3, WDR4, SOWAHA, MYRFL, ADGRE1, BACE1, MYBL2, SMPD2, P2RY1, GRM7, MXI1, IFT140, POLR1D, THOC3, LSM4, MCTS1, LACTBL1, CBR1, COG5, MRPS6, PLEKHG4, COX20, ODR4, DAO, PLCXD1, UTP6, DCTN6, NMB, SLC18A1, SPIDR, KCNE4, TMEM129, SACK1F, EMX2, TOX2, IKBIP, GNA11, SRPK3, RMDN1, AGAP2, OXGR1, CLCN6, KLHL15, TMEFF1, DCPS, UBALD1, DHRS7B, ENTR1, DDX59, PRMT7, SYNJ2BP, NUDT21, TXNDC12, GTF2F2, WHRN, SHQ1, DCP2, RPS23, GLDN, PSME3IP1, RBM38, WDR19, MTERF3, SH3YL1, SLCO4A1, TBCD, KCNK2, RAD17, CLTA, ZDHHC12, PSAT1, LCA5, EPPK1, CCNDBP1, STX12, BCL6B, CFL1, NUB1, NAALAD2, CAMLG, HDAC6, CCNC, FBF1, NPR2, IL20RA, PDAP1, NFYA, DNAH7, HPGD, CSMD1, PPM1E, RCAN3, EPS8L1, AP4M1, IL1B, INTS2, CPA1, PYCR3, TNFRSF12A, PUS7, E4F1, MAT1A, TSTD1, THUMPD3, LCP2, NKAPD1, MPI, DDI2, GADD45G, UPF3B, BCCIP, SERINC3, NCF2, XKR8, FAM76B, DNAL1, KLF8, PCDHB16, DNPH1, PIGM, LY6G6C, COPS8, GPC4, SAMD12, PPEF2, NKAIN4, RNF144B, DHPS, ANKFN1, CNPY1, CFAP298, EFHD2, GLRX5, CD2BP2, NUDCD1, MAD2L1, NACA, CDK2AP2, NDUFA5, SGTB, CPSF6, ARL5B, ST7, RAB32, ZNHIT3, LRRC4, ASB2, FGF20, PTPA, GORASP1, TAX1BP1, ARSA, SERP1, AKT3, STRADA, MTO1, ZNF624, CHMP1A, SGPP2, FRMD5, TANGO2, SARNP, SCGB2A2, RNF103, STAC3, KCNAB1, AKAP7, CETN1, CD58, GOLM2, CLDN3, ZNF358, PAX8, PLAU, ZBTB44, HTRA2, SESN2, ZNF865, PCDHB4, TEDC1, TNFAIP2, UXS1, KCNS3, SLC30A9, PBRM1, ENTPD6, PIP5KL1, MSMO1, SLC22A23, PKNOX2, CTXN2, TTLL10, PPAN, CYP51A1, KCTD17, ACAD11, TMEM256, RRAD, PRPSAP1, ZBTB7C, TRAPPC3, KCNH7, MCCC2, TXNDC9, E2F4, SRA1, IAPP, TECPR1, TBP, ANGEL2, TBC1D13, HAT1, KCNIP4, TMTC4, INTS11, DUT, CSAD, NUDT14, BUD31, ESRRG, ULK4, NR2E3, ECD, SLC4A8, MRPL23, ATP5ME, ERLEC1, MPP3, EHMT2, TEAD4, RPP40, CCK, CIITA, SAP30L, CNP, TMEM209, ZNF385D, ZDHHC3, TCEA3, NDUFB4, DDX20, ACP6, MEAF6, ABCB11, ELP1, ARL6IP6, FAM241A, LENG9, GRIP1, BCL2L11, LRRC31, CNOT10, MAP3K10, KLF4, GFUS, STRIP2, ZNF414, ORMDL2, FMR1, RLBP1, ITPA, PEX19, ENPP4, TSPAN12, SHMT1, CYSLTR1, TMEM272, RTF2, MBOAT1, POLD4, PSPC1, CHST14, ZC2HC1A, ZCCHC4, SCGN, VPS4A, CSPG5, LSM1, FCHSD1, LOXHD1, TRAPPC5, PLAC8, PLXDC1, NPAS2, CEP76, HMGA2, ANGPTL5, JAZF1, XRCC4, SUPT4H1, SF3B5, ZDHHC11, CHPF, NAIF1, GPN1, C3AR1, SPRY3, SLC66A1, SNX15, NADK, NTN1, DHX35, CACNB2, MEOX2, RAB40C, IL17D, OGFOD3, LCOR, GFRA1, PIGU, BRIX1, RCN2, ARHGAP31, CRB3, SP140L, LAMC2, PLA1A, IL27, TBCA, MRS2, RPL31, SELP, AASDH, TPPP, ZNF503, PDE5A, PTCD1, RHBDL2, ANP32A, HDAC8, ZMYND19, HSD17B14, WAS, ADORA2B, MVD, C1orf116, WDR75, SFT2D3, ZFP2, VEGFC, EIF2B1, FOXRED1, VSTM4, NEURL1, PDLIM5, ETV7, LANCL1, RPAP3, EMID1, NAA60, NPHP1, LRRC47, MIS12, TPK1, TMEM51, CACFD1, THAP11, ADGRB2, AAMDC, SMAD9, CORO7, PREPL, PROS1, MRPL42, AK6, KNOP1, SNX21, UEVLD, GPKOW, TRAF3IP2, TRMU, KYAT3, ZFAT, MBD2, MYDGF, DVL1, ZNF395, ADAM22, IFT57, SDS, PIR, OMP, INO80B, DERL2, RNF157, MANSC1, CSGALNACT1, PSD3, PAQR8, ALG11, POFUT1, ZGPAT, GLIS2, CHCHD1, ARNT2, MISP3, ELF3, UBAC2, CLXN, MRGBP, NDUFB6, ZNF512, SGSM2, MAP3K2, GALK2, POLR2J, TYR, PAK6, MTUS1, ARFRP1, IRF9, PIBF1, CEP85L, PACSIN2, RIPK1, GBX2, EVA1C, PRDM16, PMVK, OLFML2B, CITED1, CASP8, GADD45GIP1, DHFR, DIAPH2, IFI44, TTC33, UBC, MTRR, FBXW12, ITPR3, MAK, CYBRD1, GPT2, BLCAP, MAP4K4, MTMR4, TET1, SNRPD2, IFT122, PEG3, IL11, DARS2, HINFP, PDLIM7, KIN, DNAAF5, CYBB, CCDC137, NIPA2, TADA2A, TMEM125, NR5A1, F2RL1, DDX52, RAB28, RAB20, MMP9, TMEM60, DNER, SCLY, CECR2, MAD1L1, SNPH, PALM, PHF21B, SMPDL3A, SLC15A4, DIMT1, TGM6, FANCD2, DHX32, BABAM2, ACBD5, TBC1D16, TLCD1, EEF1AKMT4, FGFBP2, NUBP2, PPIA, SNF8, ARF3, PEX3, MEN1, CLDND1, SLC25A42, HTATIP2, SPCS1, CADM1, CHEK2, PTGR2, CRYZL1, PHF6, STX11, NRIP3, BTG3, CAMK2A, SMOC2
